Paper: PMC12333310
Source: Rummagene, which extracts columns of genes from supplementary tables. Genes are given as human symbols even where the study used another organism, and not in the table's order.

Column: 13048_2025_1762_MOESM3_ESM.docx-3-Gene
Genes (20): H1-2, H2BC15, H2AZ2, H3C15, H3-3A, H1-0, H2BC5, H2AC4, H2AX, H2BC11, H2AC14, H2BC18, H2AC25, H2AC20, H2AC12, H3C6, H2AC18, H2AC11, H1-3, H2AJ

Column: 13048_2025_1762_MOESM3_ESM.docx-4-Gene_name
Genes (5): KAT7, KAT2A, HAT1, EP300, CREBBP

Column: 13048_2025_1762_MOESM3_ESM.docx-6-Gene_name; 13048_2025_1762_MOESM3_ESM.docx-7-Protein
Genes (11): HDAC8, HDAC6, HDAC7, SIRT5, HDAC2, HDAC10, HDAC1, SIRT2, HDAC3, SIRT1, SIRT6
